Paper: PMC11489080
Gene lists read by software from the paper's tables and supplementary files (Rummagene). Names were converted to human gene symbols, whatever the organism studied; row order is not kept.

Column: 41417_2024_816_MOESM1_ESM.pdf-2-Features
Genes (30): APC, BCL9, BCOR, BMPR1A, BRAF, CREBBP, EP300, FBXW7, FLCN, GNAS, KMT2D, KRAS, MAP2K1, MAP2K4, MED12, MEN1, NRAS, NSD2, PMS2, PRDM1, PTEN, RNF43, SMAD2, SMAD4, SMARCA4, STK11, TP53, TSC1, TSC2, U2AF1

Column: 41417_2024_816_MOESM1_ESM.pdf-2-Features_1
Genes (29): APC, BCL9, BCOR, BMPR1A, BRAF, CREBBP, EP300, FBXW7, FLCN, GNAS, KRAS, MAP2K1, MAP2K4, MED12, MEN1, NRAS, NSD2, PMS2, PRDM1, PTEN, RNF43, SMAD2, SMAD4, SMARCA4, STK11, TP53, TSC1, TSC2, U2AF1
